Gene lists read by software from the paper's tables and supplementary files (Rummagene). Names were converted to human gene symbols, whatever the organism studied; row order is not kept.

Genes (80): PIAS2, CLMN, CPSF1, SMAP1, HM13, TRIM62, SIGLEC7, MAPKBP1, PECAM1, ABCD4, PIAS1, DAPK2, SWAP70, GALNS, FBXL12, POU2F1, KLHL36, NACC2, ZNF396, MPV17L2, TOX4, ASXL2, MCM5, FBP1, AGGF1, VIRMA, AGAP3, ZNF696, PPM1M, PIGM, KCNK6, SUPT20H, LILRA3, CACUL1, TRIM33, KLF16, PPM1F, ZNF34, PILRA, MAP2K5, PCBD2, TMEM80, BDH1, MPZL1, PARP4, AMPD2, OXA1L, CPT2, PLXNA2, PGAM1, SORT1, ZNF408, PRG4, GTF3C4, LBR, SP1, PITPNM1, BCKDHA, SFSWAP, RGP1, CSNK1A1L, SBNO1, ACOX3, RNASET2, ZKSCAN7, IRF2BP2, FAM107B, WSB1, ZDHHC5, GPI, MRGBP, ABCA1, NOP56, C14orf93, ERCC5, TNKS2, NOL4L, LRRK1, CD99L2, SLC17A5
Column: pone.0001050.s004.xls-Sheet1-Gene_Symbol
Caption: these genes clustered the familial and sporadic TAA patients into distinct branches (Figure 5B) (**Table S3**)  113 candidate signature genes distinguishing familial vs. sporadic TAA, identified based on microarray data and SAM analysis (ave. FC>1.3 and FDR<4%)(0.03 MB XLS)  Click here for additional data file

Genes (118): RAD21, TRIB2, KIF3B, SMAD4, SNIP1, MEX3C, RALGAPB, KDM4C, NHLRC2, ARIH1, STRIP1, CCNG1, DORIP1, RIPK2, XRN1, TACC1, ORC2, TLK2, STIM2, DLG1, ELF1, CBFA2T2, CCNL2, MTSS1, RPS6KA3, SEC24B, PTPRC, BTBD1, ALDH18A1, HIVEP2, TCERG1, AIRIM, TGS1, WAPL, YTHDC1, UBQLN2, PDE7A, SON, MAT2B, ARHGEF3, HERC1, SUPT16H, PRDM10, USP24, PPP2R3B, HNRNPR, NSMF, CHST2, VPS4B, PDE4B, PHACTR1, MTM1, STK17A, C2CD5, MCM3, HECA, GCH1, BRWD1, VPS13C, PUM2, BACH2, UHRF2, PTPN11, ATF1, DOCK10, GPX7, NUP153, SUPV3L1, ZNF217, MALT1, PDCD4, CRYGS, PDE3B, ATP7A, USP34, ZNF41, DDX3X, LGMN, RAPGEF2, LNX1, HIVEP1, PELI1, INTS6L, TTC21B, KDM3A, DZIP3, KDSR, NOD1, ELF2, WDFY4, STEAP4, CR2, KHDC4, KBTBD2, LARGE1, RECK, RFTN1, RNF19A, PTBP1, PNMA1, ATF2, SART3, ZNF189, ABI1, STAP1, IBTK, ARF6, PRKX, MEF2D, AFF3, RPA1, FOXO1, NNT, MYBL1, FUBP3, UBR5, EPB41L2, SRPK2
Column: pone.0001050.s003.xls-Sheet1-Gene_Symbol
Caption: hundred and forty-four genes were significantly over-expressed in the ascending TAA samples (FDR<2%, FC>1.3) (**Table S2**)  144 candidate signature genes distinguishing ascending vs. descending TAA, identified based on microarray data and SAM analysis (ave. FC>1.3 and FDR<2%)(0.04 MB XLS)  Click here for additional data file

Genes (493): SPMAP2, CR1, UBE2G1, SLC43A1, STRADB, PATE1, SSH3, PRSS1, CHCHD6, CRABP2, SESN3, VPS72, RTP2, HES2, TSGA10IP, LRRC32, NUDT17, TRIM7, GINS4, UBE2O, DDO, WDR74, PKMYT1, ZDHHC15, ENPP7, OR52K2, HRG, SDR16C5, LDB1, OR5B21, EPPIN, RNF14, CLDN22, GPR12, DHCR7, GDPD2, LCE3D, TNC, SMG5, IFT22, DOC2A, AGO1, SCN3B, MCOLN1, SLC17A7, ACO1, KCNC2, TGM5, SPATC1, FBXO32, MAGEB2, OR51G2, PDE9A, NXPH4, EDNRB, GSTM4, VTN, TFR2, VANGL1, COX8C, ZNF385A, LSM4, SERPINB10, MBNL3, DMXL1, NOS2, PPIL2, DTX2, DPF1, R3HDML, IL7, CAPS, NPM2, CST9L, DDX17, DNAAF2, IGF1R, MUC3A, ALOX12B, AMELX, MATN4, SCRIB, RLBP1, FGFR2, AQP1, PDE6H, MSX1, STX6, MMP28, SLC52A3, SLC36A1, SIX5, C11orf16, GALR3, FRAS1, ADAMTS14, POU5F1, HIRIP3, C8B, AKT3, ZNF618, KLHL18, TRPM3, CRISP1, MUCL3, SPATA22, ROBO4, PLGRKT, OPRL1, KRTDAP, CHST3, NLRP2, IFNK, STAC, OXCT2, MAGEH1, TMEM147, SLC1A6, STKLD1, AQP7, KIR3DL1, RBM15, USP2, PITX3, DOCK1, PHB1, ATP1B2, MAT1A, BEX5, COLQ, SLC22A6, ICAM5, CREG1, PLXNA1, ULK2, SCNN1A, PAICS, TTL, STMN1, IP6K3, DIO3, BIN1, PROK1, RHPN1, GLIS1, ABLIM1, KRTAP10-12, HTR3B, AIFM1, ADGRG1, UQCC2, PPP1R3D, TFAP2E, ACY3, CLEC11A, GFRA4, KRT32, UBR3, BNIP3L, GRIK5, CER1, MTMR1, MAPK6, NUTF2, RUVBL1, NAIF1, UPK2, OR2B11, STMN3, ZSWIM8, STS, PAX3, RNF166, MSMB, ZNF2, STAB1, KLHL27, AP3M2, PIWIL3, NOP16, KRT4, NEFH, CPA1, ATP23, FOSL2, CALN1, SKA2, IFNA1, SLC29A3, AP1M2, OR6Q1, EIF6, MKRN1, CACNA1E, SH3RF2, PTMS, PIAS4, TIGD3, MAPK7, OR56B4, EXD2, SLC25A47, LCE2A, KLF16, DIP2A, UNC13B, OVGP1, UNC5A, ROBO3, KRTAP23-1, TBXA2R, IL23A, SLC41A1, CCDC12, DMTN, TBL1X, TINCR, MANBAL, RNF151, CDH15, ARRB2, TBC1D8, SCP2D1, CENPM, FANCE, SNRNP25, KLK7, CACNA1C, MESP1, CLEC4G, HK2, TEX36, KIF12, C2, ZNF250, CDKL5, FMR1NB, EFNB3, H3C6, PIF1, USP13, GRINA, FKBP14, GPRIN2, NUDT10, CABLES2, SMARCC2, TRIM67, RARA, ARHGEF15, PPM1A, SLC14A2, ITGB4, GABARAPL1, KCNK4, ERG28, NMB, GPR75, IL10, KLHL40, CCDC167, SLC26A8, LMO3, FRMPD2, TMEM138, TENT5B, OR2L13, HRH2, GABRD, ELSPBP1, NTN3, CLCN7, SNRNP70, TMCC2, MIS18A, ARFGEF2, RGS3, XPO4, NT5C1A, USH1G, EPHA2, OR9A2, SPR, RHCE, SYNGR1, FAM219A, FAM162A, ATCAY, RBPJL, BTRC, AGRP, ZCCHC12, TOP1MT, SIX3, RNASEH2A, CEND1, KRTAP10-4, SMPD3, PHYHIPL, QRFPR, POLR3B, DMRTB1, OR4X1, SCGB1A1, JUP, ENPP4, CDR2L, USP54, XIRP1, NHERF4, OR2D2, SMCR8, SPRY1, ARL11, NXT1, TTC12, OR2C1, VN1R2, ARFRP1, LCE4A, KLK6, MMP15, PRKCG, TRPV3, MRPL51, BICD2, AQP8, SEL1L2, SLC25A24, CYSLTR2, SNCA, FGF1, QPCTL, ZNF263, ACTR3B, TMIE, WWC2, CHRNB2, IRS2, ZDHHC11, MERTK, SULT2B1, DCAF8L2, STAT2, PKM, SUSD2, CFAP58, PTPRCAP, PIGZ, CA14, OR52E6, VGLL2, KCNF1, ZC3H12A, RWDD2B, PDZK1, PTK6, NLGN2, TIMELESS, SOAT2, CCL24, WDR62, SHMT2, FOXQ1, LSM7, DOCK9, SLC67A1, BRSK2, GAD1, MTG2, MS4A10, ADAMTS10, AFG3L2, PGC, HOXB1, SLC6A17, BCL7C, EVC2, CLCA1, TSPAN10, PROX1, UGT2A1, C1QTNF4, BTBD2, VN1R4, C9orf152, FZD9, MYADM, OR7C2, IL18R1, REG3G, DLGAP4, MYOG, BOLA3, ID3, RPL3L, OR6A2, RETNLB, SCARF2, LDB3, ADCY1, LONP1, DES, CRB3, RPL36AL, FOXA3, ST8SIA2, TBPL2, LHB, TCEAL4, MAP3K10, AWAT2, FRS3, ARMCX6, GPR25, SYN3, SV2A, IL22RA2, JUN, PCNX3, FREM2, DEFB104A, ELL2, CTNNA3, ZNF546, GNA14, SDS, GPR15LG, PRAP1, GALNT17, MIF, PKLR, HAMP, ZDHHC1, TBX3, SLC66A1, EPPK1, FOSL1, OTUB2, TP53INP2, ANKRD33, PRPS1L1, BICD1, BTNL2, PPIE, SLC16A11, SLC22A8, TPMT, ASIC4, SLC7A10, DLX5, IL37, AP3B2, SLC6A18, TFCP2L1, ACE, KCNC3, SLC7A11, BPIFC, KCTD1, RRP7A, TFF3, SLITRK1, PTCH1, EME1, INPP5J, RIOK3, FADS6, CGB5, PKD1, SPSB2, FGB, PSMC3, SLC51A, RASSF3, SLC6A2, OTOF, XPO7, OR4D1, GAPDHS, MAGEB3, MTRR, GYPE, CCR9, TREX1, NAXE, PRR7, NR1I2, NFIB, SLC36A2, OR51G1, RPS8, CDK5RAP2
Column: pone.0001050.s002.xls-Sheet1-Gene_Symbol
Caption: when compared to the control samples (Figure 1A, complete gene list is listed in **Table S1**)  1199 significantly differentially expressed genes distinguishing TAA vs. control, identified based on microarray data and SAM analysis (ave. FC>1.3 and FDR<4%)(0.22 MB XLS)  Click here for additional data file

Paper: PMC2002514
